Gene lists read by software from the paper's tables and supplementary files (Rummagene). Names were converted to human gene symbols, whatever the organism studied; row order is not kept.

Genes (6): BGLAP BMP2 BMP6 DMP1 GAPDH RUNX2
Column: CMJ-129-657.nxml--Genes
Caption: genome-wide association studies have revealed that genetic variants within ANTXR2 are responsible for AS [**Supplementary Table 4**]  The present study and genome-wide association studies in the ANTXR2-DMP1 regionA 1DMP1ANTXR2BMP3PRKG2RASGEF1BPRKG2/BMP3PRKG2IBSPMEPE

Genes (13): ACVR1 ANTXR2 BMP2 BMP4 BMP6 COL11A2 DKK1 DMP1 IHH MGP PTGS2 RUNX2 SOX9
Column: CMJ-129-657.nxml--Gene

Genes (6): ANTXR2 BMP3 DMP1 IBSP MEPE PRKG2
Column: CMJ-129-657.nxml--P

Paper: PMC4804411
